Gene lists read by software from the paper's tables and supplementary files (Rummagene). Names were converted to human gene symbols, whatever the organism studied; row order is not kept.

Genes (9): SLC39A1 SLC39A10 SLC39A11 SLC39A12 SLC39A5 SLC39A6 SLC39A7 SLC39A8 SLC39A9
Column: Table_2.XLSX-B_ZIP-Unnamed_2
Caption: exon orientation, start and end positions, and confidence scores for the boundaries (Supplementary Table **S2**)  Click here for additional data file

Paper: PMC5820362
